Paper: PMC12831460
Gene lists read by software from the paper's tables and supplementary files (Rummagene). Names were converted to human gene symbols, whatever the organism studied; row order is not kept.

Column: fiag002_supplemental_file.pdf-2-P41
Genes (8): SRFBP1 GTF2H4 TP53 ZNF398 CASP1 ST13 TUFM ARHGEF7
